Source: Rummagene, which extracts columns of genes from supplementary tables. Genes are given as human symbols even where the study used another organism, and not in the table's order.

Genes (762): TRMT1, LDLRAP1, FGFBP3, GNRH2, CDC25A, DKK1, PNRC1, AKAP19, CRIPTO, ARHGAP45, CANX, TRIB2, SFXN4, ETFDH, SLC1A5, FKBP11, ZNF697, RNF145, RELL1, ISG20, ITGA4, NXPH1, NCKAP5, LYRM9, CCNYL1, MGLL, POLR3GL, ZNF689, FXYD3, UNC13B, TUBG2, GAR1, INHBE, NANOS1, TRIM68, DNAL4, DNAI3, STX10, TNFSF13, SRR, TP53INP1, C15orf40, H2AC6, DCAF10, IFFO2, ARRDC4, MED29, HTR2A, ZSWIM6, MPND, PTP4A3, DUSP14, KLHL24, STAP2, EFNA1, PSMB8, FAM131A, ERCC6, LCK, PPIL3, MAPK13, S100A11, CTPS1, RETREG3, TMEM268, ACP3, RNF146, RNF157, RRS1, CTSV, LOC728392, FOXD1, PCYOX1, H3C10, ARHGEF26, PUS1, SEMA4F, STRA6, JARID2, ZYG11B, ULBP2, PLP2, ADCY8, TAX1BP3, PROS1, GALNT14, RRAGC, METTL18, DBNDD2, MANEAL, ABTB2, TPD52L1, PPP1R21, H1-2, HSPA5, EPHA1, DPP4, ATG2A, PEMT, ASS1, IL20RA, HOPX, TBL1XR1, NRARP, RAPH1, BHLHE40, SIGLEC15, NMT2, SLC23A2, UBE2H, PIGV, OCIAD2, SIRT1, YPEL3, TMEM178A, VIPAS39, NME6, CAPN8, NXF1, PLAU, ADAP1, MACC1, MOAP1, DNAJB2, BAMBI, ZNF618, GSTT1, KCTD21, TMEM223, CALML4, SGPP1, HEATR5A, AASDH, LIFR, PI4K2A, PSTPIP2, ANKS4B, PIK3AP1, SMAD9, RHEBL1, RETREG2, VAT1, ZKSCAN2, TSPAN31, UTP25, ZFYVE1, PCSK1, RHOQ, GPR35, ERCC2, EPHX4, HIF1AN, ATF1, MTFP1, CLN3, MCRIP2, TP53I3, CORO1A, GALC, IER5, ACYP2, BMP4, ALAD, MEX3A, CCND1, PAPSS2, NFE2L3, COA7, INPP4B, PCDHB5, OTUD6B, ZSWIM5, CREB5, ABCC2, APPL2, OVOL1, ISX, LRPAP1, QPCT, SEC24B, GCNT3, PHACTR3, FBXO8, DNAJC5, MYCL, SAMTOR, SLC27A3, PROM1, HSPB1, BDNF, PLD6, HES4, ADAT2, ANXA13, HPDL, ISOC2, ITGA1, IGDCC4, JAG2, PLA2G15, DLX5, PUM1, THAP8, TAOK3, WDR43, E2F5, ACSL1, PLAC8, PLEK2, H2BC21, ZMYND8, DCLRE1A, UCK2, CHCHD10, TRIM7, ICAM3, TNFSF12-TNFSF13, TM7SF3, GLCCI1, NUDT5, ARRDC3, CCNG2, NES, SDF2L1, PDGFRL, PFAS, PABIR2, SLC25A44, ALG8, DNAJB11, IFITM2, HYI, EPS8L3, PLPP6, SEMA3C, ETFRF1, TDRD3, HABP4, TXNDC15, SERPINA10, C11orf71, FAR2, DOCK6, BTG2, HMGCL, TNFRSF11B, ANKRD50, TNFRSF10A, SLC7A5, CMTM8, GOLGA7B, DPEP1, ZNF658, EXOSC5, DEPP1, ABHD11, PCSK9, RFESD, ZC3H6, LRP6, RASSF9, TMEM205, ANKMY2, BRD3OS, GPX2, PJA2, PPM1J, STRIP1, KCND2, SSRP1, TSPAN8, CYP26B1, MRPS12, SHC1, MGST2, NLRC5, AK2, ZBTB2, SLC44A3, TESC, LNP1, SLC30A4, TMEM237, C2CD4A, MSRA, GSTZ1, CYP2B6, ATL3, BATF3, ID1, PINK1, EML1, GXYLT2, TPPP3, CDC6, AP5Z1, TNNT1, FEV, ZSCAN31, UCP2, INPP5F, ARHGDIB, EFNB2, SESN2, IPO4, DNAJC16, ZFP69B, H2BC9, HEXIM1, TM7SF2, ACSL5, RGS16, H2BC12L, CCDC59, SLC35D3, SLC9A6, TTPAL, DOK7, A1CF, AMIGO2, SGK2, IZUMO4, GCDH, ZNF18, DGKQ, FIBCD1, GNG4, KRTCAP3, FRY, AGT, MUC1, SERTAD4, RTL8C, SYNE3, LONRF3, NME1, HRK, FAM53C, PGRMC1, UBE2QL1, FTSJ1, KLHL15, AGPAT2, GPX7, OAS3, MUC3B, RASD1, METTL21A, IL17RB, TMEM97, BNIP3L, LRRC59, ZBTB8A, GSDME, FRMD5, DDX39A, UFC1, WDR47, MAPKBP1, HOMER3, LEMD1, PYGB, APOBEC3B, SAT1, TTC12, MPZ, PHF19, TMEM154, RCN1, MATN2, SUCNR1, PCLO, ADM, MTMR2, H2AC18, ADAM12, HEATR6, GLG1, CLIC1, SLC20A1, PET117, ALG5, NUDT16L1, H4C14, IGSF10, SLC7A11, IER3, NFXL1, GLUL, TMEM184B, HMG20B, RNF24, HDGF, ADORA2B, DCTPP1, XIRP2, MAP3K9, GABRA1, ZNF511, HSPB8, SDC1, TCFL5, ADAT1, BDKRB2, TIGD1, BCCIP, H2AJ, SLC8B1, NPTX2, TUBB2B, CORO2B, STC2, SLC4A2, LRP10, EGR1, CA11, DDR1, GARRE1, DHTKD1, ZFYVE21, SKI, MXD4, MANBA, RAB40B, ACAD8, FERMT1, NFS1, NPC2, DNAI7, RRM2B, PIAS1, URB2, GLB1L, H3C8, STT3A, PRTFDC1, MRPS15, ANKRD22, TIMCC, CHRNA3, RCBTB2, GTF3C6, PDGFA, SLC3A2, NKX2-2, CRBN, CCDC190, PRMT3, NELFCD, VAV3, TM4SF1, GMPR, NXN, TP53INP2, MTM1, GCSH, ANG, NR5A2, IL12RB2, LRP8, NEK3, BRD2, MORN3, TMEM42, SPATA7, D2HGDH, SMN1, PPRC1, OCEL1, AGR3, ZNF239, AP1S1, AADAT, ZNF792, TLE5, IGDCC3, KCND3, ANXA3, EBPL, NOP2, NEU1, SIDT2, DNALI1, CEACAM1, HMGB3, MYLK, HES6, DPAGT1, PDIA3, FUT3, H2BC12, WDR4, HIP1, MFAP2, CNNM4, FAM149B1, ID4, ZFP69, ETV5, ZNF280C, TSPO, KIAA0319L, CHRNA1, SYNC, SLC18A1, INHBB, NEURL1B, NUDT14, LACTB, S100A2, PPP1R14B, BCOR, CYB5D2, IGF2BP1, PIGW, MEGF9, H1-0, DCC, POU2AF1, C1orf226, COQ3, DGCR6, ERCC6L2, S100A3, PSMC3IP, H2AC11, RETSAT, TBC1D30, POLE2, BTG3, CNEP1R1, RABIF, TOE1, GOLT1A, KDM7A, FAM216A, BCAT1, ECHDC2, CELF4, SPECC1L, IFIT1, TMUB1, CLPP, SESN1, METTL4, SSR3, F12, UBE2M, DKC1, TIAM1, METTL25B, CRY2, ADORA2A, HSD17B1, DNAJC2, H2AC8, CDR2, GAS2, RAB27A, MAK, STOX1, LGR5, SNX21, TMEM187, PCDHB14, L3HYPDH, FABP5, DNM3, STUB1, SSTR1, PRUNE1, SMOC2, TPH1, STRADA, SLC25A24, RDM1, ST8SIA1, CLGN, GUCA2A, AMPD3, ADCYAP1, BYSL, AQP11, SORD, MLLT11, TRIM36, TMCC3, KLHDC7A, RTF1, PEG10, NABP2, SYK, NR2C2AP, UBXN7, CENPV, EVA1A, MYCBP2, PODXL, DNAI4, CPLX1, SERPINF1, S100A16, PIMREG, PTCHD1, SPINK2, FANK1, TMEM61, SHISAL1, CIMIP2C, B3GNT3, NECAP2, ATP2C2, TMPRSS3, BNIP2, CEP68, PNPLA8, USP18, CNIH3, LGMN, FAM117A, HSD11B2, APOB, WASHC4, KIAA0513, SEC14L1, DIPK1B, TULP3, INSIG1, DIRAS3, PLOD3, ABAT, KCNK6, HNMT, SST, NOL4, PAIP2B, VIP, CABP7, H2BC5, IFRD2, SLC5A6, LRRC10B, ELOVL7, IFT88, KIAA1958, FAM162B, TIPARP, PIK3R3, ARHGAP12, PCDHB16, GADD45G, NRIP3, CXCL8, ACTR3C, RPL22L1, DCHS1, WDR12, BBS2, CSGALNACT1, FAM234A, EPB41L5, CCNDBP1, BAIAP2L2, GSAP, KIF3A, KCTD15, ZNF232, EID2B, FLRT2, UTP4, HBP1, VPS39, ZNF485, TSPYL5, CHST15, CCDC86, KCNJ3, NCOA3, IRF6, ADA, HGD, EEIG2, BBS5, KAT7, H3C3, MACROH2A2, WDR76, TXNIP, KLHL12, DHRS2, ALDOC, CSRNP2, ALDH1A1, TAP1, YPEL2, ADIRF, REEP1, C1orf115, TMCO6, UBXN8, GPCPD1, ASGR1, PYCR1, GRIA4, FAM204A, IFITM3, C11orf65, TSPAN1, SERINC5, LIMS3, SEC14L5, H2BC11, TIMM9, EFR3B, AKAP7, ANGPT2, YRDC, SLC27A2, SOX8, ZCCHC24, SINHCAF, MKNK2, DGAT1, PLPP2, TUFT1, UPP1, FBLIM1, MYO19, QTRT1, AAMDC, PHAF1, CCDC92, CCS, HAS2, NNMT, COA6, OXTR, NT5DC1, MLKL, ING4, DNAH7, NUDT7, TSPAN4, CCN2, CYP27B1, SLC67A1, COTL1, ZNF57, DCXR, SNX19, WDR13, ARL4C, B4GALT2, NUP160, PPP2R3A, DEPDC5, CLDN7, TSPAN11, PPAN, DDC, TSPAN18, PEX39
Column: cddis2014396x5.xls-24_h_DEgenes-Table_S2
Caption: Click here for additional data file

Genes (8): OGA, E2F1, IGF1, DICER1, BRD4, ESR1, MYC, HIF1A
Column: cddis2014396a.pdf-4-Upstream

Genes (573): LRP10, APOB, TSPAN18, BID, TMPRSS3, H2AC25, PAG1, TRIM37, RASGRF2, ZNF618, TNFRSF12A, PPP1R1C, MFAP2, ASF1B, CTPS2, H2BC9, NMT2, CLPP, SMARCE1, BMP4, NDST2, RETREG1, LAMB3, GOLGA7B, DNALI1, TLCD1, PPP1R21, SLC7A11, C2CD4A, UBE2J1, BEX5, HEPACAM2, A1CF, BAIAP2, RAP1GAP2, HMX2, RETSAT, SLITRK6, RNF19B, TAF12, CTSV, TENM4, MCRIP2, LAMP3, RRM2B, PCDHB16, HPDL, DMRTA2, RELL1, RRAGD, NXPH1, RIPPLY3, B3GALT2, TRIM16, FAM131A, PAIP2B, DCHS1, MYBL1, CSRNP2, RRAS2, STOX1, TM7SF2, FSD1L, CXCL6, PGCKA1, HGD, LMAN2L, DDX39A, HABP4, MGLL, CYP27B1, HOXC10, TMEM98, IER5, PEG10, PPP1R9A, TET1, H1-2, EPHX4, FBLIM1, CSGALNACT1, DHRS2, SERINC5, TWSG1, IFFO1, ZFP37, ADORA2A, IL20RA, LAD1, SMIM14, SALL1, ZNF32, SMOC1, RGS4, GLCE, BTN3A2, ARHGEF26, FAR2, MYD88, RAD50, KIRREL2, METTL4, KCNH2, BATF2, ARL6IP1, ARID3A, H4C14, TTC27, DOK7, MACC1, TRIM38, NXN, FRY, ACSL5, FGFR3, RFLNA, RGS16, ABCC2, H2AC11, EVA1A, PHETA2, SLC38A11, NEU1, ALKBH8, PTP4A3, CNNM4, H2AC6, TUFT1, CORO2B, L3MBTL3, TRIM56, TMEM268, S100Z, DGAT1, C1orf226, TMEM61, AKAP19, GAS2, GADD45B, GSAP, TIAM1, PER2, FGF18, WDR35, OAT, LRWD1, UBE2QL1, HOMER3, GABRA1, NMI, SEMA4C, XIRP2, HK2, AGPAT3, ZNF573, LYSMD2, TNS3, TMEM50B, PI4K2A, HMGB3, KHDRBS3, CAP2, ABAT, FOXJ1, TMEM158, BRD2, SGPL1, COL27A1, CXXC5, SGSM1, CHCHD7, EPPK1, ZBTB8A, FAIM, PROX1, DTX3L, MLLT11, CCS, TGFBR1, FAM13B, LAMC2, WASHC4, SLC9A8, TTPAL, RHOBTB1, TMEM154, CCN2, SREK1IP1, ZHX2, DACT1, ANKMY2, EFNB2, DNAJC17, POU2AF3, AMPD2, FOS, P2RX5, FERMT1, SESN2, ANXA13, INHBB, TSHZ3, DGKQ, ARRDC4, C11orf52, EGR1, ZBED11, TPD52L1, UBL4A, CCDC86, AMIGO2, PNPLA8, B4GALT2, HYAL2, PFAS, STX10, SLCO3A1, NFE2L3, RHOH, PITX1, PALM2AKAP2, ACVR1C, ELOVL7, VSTM2A, RASSF9, TIPARP, TESK2, MKNK2, ESRP1, TCEA3, ZNF689, H3C8, PTPRE, GCNT3, COBL, ABLIM1, RPS19BP1, BTD, TNFRSF11B, GOLT1A, PPFIBP2, NUDT16L1, CNIH3, CTH, GCDH, TOR4A, ADCYAP1, CBFA2T3, RPRML, SLC35D3, MYLK, OCEL1, MYO1E, DOK3, EFR3B, PROM1, POLE2, CXCL8, TP53INP2, ADAT2, TMEM150A, SLC27A2, MAP2K6, RNF44, HEATR5A, ZFP69B, ASMTL, LAT2, MRPL19, PHF19, ENPEP, TMEM144, CXCL12, THEMIS2, TM7SF3, KCNJ6, CTR9, NUDT7, AHR, TBL1XR1, TRAF5, SMAD9, IFFO2, TGFB2, TMEM178A, GRAMD4, AJUBA, SLFN5, SLC16A9, MAPKBP1, INHBE, ATL1, UBXN8, CCND1, ANKHD1-EIF4EBP3, BDKRB2, CELF4, PGM5, IGSF10, RBM4, LMBR1, CCNYL1, CEP41, SKAP1, PTK6, METRNL, SEMA4F, CPNE2, ERCC6, TAX1BP3, HSD17B6, LEMD1, FXYD6, ADRA2C, TSPAN11, PMP22, TBC1D20, ETV6, NDST1, SERTAD1, SLC6A8, SLC18A1, NME6, DBNDD2, ANG, ELK3, TDRD3, PCLO, CREG1, MSANTD3, CACNA1B, BMAL1, KCND2, PRADC1, PLAC8, TGFB3, DIRAS3, SERPINE2, PEX39, HTR2A, SRXN1, SUDS3, FBXO15, KIAA1958, STAMBPL1, FBXO33, AKR1B10, ETV1, GRB14, ANKDD1A, PCDHB5, MLKL, SETBP1, VPS54, BCL3, RASD1, COTL1, SATB1, NDUFS2, TTC22, SERTAD4, SLC27A3, KCNJ3, CELF3, TYRO3, GPX7, TUBB6, TRIM36, EFNA1, CCDC190, RCN1, GALNT10, PCDHB10, H2AC7, TPST1, SMOC2, NEK3, DDR1, ARHGAP6, ZNF557, BDKRB1, PCDHB14, BEND3, FAM43A, CGNL1, HAS2, C1orf210, PDZD2, MAPK13, DHRS3, H1-0, LIFR, BHLHE40, RAI2, CAPN8, EPB41L5, SDC1, ZNF792, XK, ARHGEF16, TPST2, JADE2, FAM234A, PDGFC, HNMT, DUS4L, ZNF483, SERPINA10, MED24, CLDN14, MTMR2, H2AC18, CHRNA3, CTDSP1, CHN1, SMAGP, GIPC2, NFIL3, NANOS1, RFESD, SMCO4, FSIP1, E2F5, BDNF, THSD7A, ATG2A, TM4SF1, TXNDC15, FUT3, CCDC92, NKX2-2, ACKR3, COQ3, H2BC21, ATOH8, CREB5, ZNF692, NR0B2, ISG20, ADORA2B, H2BC11, FHL2, PIK3AP1, LGMN, CABP7, WDR47, LONRF3, NRARP, SUCNR1, TBL1X, ADAM12, PLEK2, PPM1E, KLRC1, MMACHC, ALAD, RCBTB2, TUBB3, LGALSL, H2AC17, PHACTR3, ISX, LEPROT, WDR72, TOMM40L, RAI14, SYK, PIGB, TMEM62, PLSCR4, ANKRD22, TBC1D30, TMEM45A, AASDH, METTL21A, H2BC12L, NRIP3, FBXO31, ADCY8, HECW2, NLRC5, ZSWIM6, GPR19, COA6, NXF1, SIM2, BICRAL, BAALC, HRK, BCAR3, SAT1, PLEKHA2, PLPP2, H2BC12, GLS, AGO3, CAMK1D, AQP11, DFFB, AGR3, MT1E, B3GNT3, ZCCHC24, NEIL3, MPZ, POR, TMEM200C, FZD2, DNAJC15, ANXA3, KCND3, KCTD15, MACROH2A2, ZYG11B, INPP5F, PALD1, OPN3, GPRC5C, ACP3, TSHZ2, ZMYND8, HAUS3, PRDM16, STRADA, RIN2, TTC28, GABPB2, TFAP2B, HOXA7, CCDC50, ATP2C2, MLPH, CACNB3, DCXR, ACSL1, TMEM223, HSPB8, FZD6, ACADSB, RABGAP1L, CDKN1A, DUSP14, H3C10, AKAP12, ENDOG, VIP, H2BC5, MTRES1, USP18, LCK, NPTX2, IL12RB2, SGCE, SLC37A1, ACAD8, H3C1, IFI6, INPP4B, DLX5, THAP8, RAB30, TENT5B, IFRD2, ANKRD45, MEX3A, SYT13, BCAT1, DNMT3A, TGIF2, SMPD3, PSTPIP1, KLHL24, RAB29
Column: cddis2014396x4.xls-8_h_DEgenes-Table_S1
Caption: Click here for additional data file

Paper: PMC4237236
